Paper: PMC11065689 (part 1 of 3)
Gene lists read by software from the paper's tables and supplementary files (Rummagene). Names were converted to human gene symbols, whatever the organism studied; row order is not kept.

Column: 41590_2024_1814_MOESM9_ESM.xlsx-black-Gene; 41590_2024_1814_MOESM9_ESM.xlsx-black-Ensembl_ID
Genes (308): PLXNB2, EFNB1, THRA, TMEM164, ANXA11, SFN, AJM1, YJEFN3, OSGIN1, DECR2, SLC25A1, HR, ABCC11, PAX4, TBC1D2, COL2A1, ATP5F1D, SGPP2, ARF3, ZBTB7B, CDHR5, ITGB4, WNT3A, CS, DAB2IP, ARHGEF40, RPH3AL, FA2H, EIF4EBP3, SAXO5, DDR1, TRIM9, BAIAP3, LAD1, DUSP8, SLCO2A1, RNF11, GPRIN1, LPCAT4, RASD1, LSR, CIB2, ABCA2, SIPA1L3, DHDDS, ACO2, GPBP1L1, CYP4F3, UPP1, COX8A, RFFL, SPAAR, PNPLA2, SLC29A2, TMEM63B, PLXNB1, FHIP1B, REEP6, PRSS8, CDKN1A, SLC45A3, MVB12B, RASD2, DRD2, GLOD5, CARD10, RSPH3, SLC8A2, LGALS9, WASHC2C, TPPP, VPS37B, CRB2, DEGS2, CCDC85C, MYO1E, RORC, IL32, KDF1, SLC44A4, SNX15, SOX13, SEMA4G, ITGA3, FUT3, PNKD, GPRC5A, SMPD3, FAM171A1, SOX30, MMP15, SPPL2B, PHLDB1, SLC22A13, PLEC, STPG3, RAP1GAP2, CYP2D6, CACNB3, MAP2K2, C2CD2L, STPG4, NYNRIN, PHETA1, EFHD2, PRRT2, RIMS3, KRTAP5-1, FBLIM1, MISP3, SMPD1, RNF186, MYLK2, CTSA, RNF208, PPDPF, SAPCD2, LGR6, KIFC2, UNC5B, SPATA2, B4GALT1, IRS2, PRKCD, KIR2DL4, FKBP4, PRXL2B, PSKH1, MLPH, TANC2, TICAM1, PRR13, SHD, CDA, B3GNT7, EFNA2, HSPBP1, RPP25, RTKN, OVOL1, ACOT7, CAPN1, BAIAP2L1, PPP1R13B, ITPK1, BMP2, PCSK1N, TLE2, CASZ1, BSPRY, DMTN, DYNLRB1, HMOX1, SLC9A1, CLUH, IL22RA1, BAHD1, KLHL33, UMODL1, GPR153, PGAP3, RNF43, CTSD, RBP4, OGDH, TMEM127, JUP, SCAMP2, LASP1, ARRB1, NSMF, SLC6A9, KCNQ1, SOX9, MGLL, SMAD7, CD207, ESPN, TMEM210, SSBP3, P3H2, CDK18, BLOC1S1, KCNJ12, MAMDC4, ABTB2, F11R, GRB7, NKX2-2, ENTREP1, PPARD, PARS2, DLAT, SACK1H, PPP1CA, CIMAP1C, SLC52A3, COMMD7, DAGLA, RASSF3, WFDC2, STEAP3, HNF1A, RIPK3, TMUB1, CTDSP2, BDH1, PLCB3, SACK1G, BCAT2, ANO1, HOXB8, TRIM25, RTL8A, ITM2C, MAVS, PLAGL2, H3-4, SYNPO, CLN3, PLAGL1, CLSTN1, SRD5A1, CHRM1, FOXN1, SPDEF, ALAS1, FUT6, E2F8, OCEL1, HMX2, FAXDC2, MIDEAS, ULK3, ZER1, MYRIP, CHMP1A, ITPR3, NUTM2A, FUT2, ABHD2, ELF4, TTLL12, EEIG1, SPDYC, ID3, SLC67A1, SLC29A4, RAB25, TNFRSF21, SH3BP1, PDLIM2, PRRG2, ZNF629, PCSK4, SPATA18, E2F2, TOX, VSIG10L, TRAK1, ABCB9, ZFP3, RTN4RL1, ZNF703, CLIP2, NECTIN1, CNNM4, PLCD3, PROSER2, CACNB1, CELF3, ADCY9, KIF1C, WIPF2, DGKQ, OSBPL7, SF3B4, CNKSR1, LPIN3, EFNB2, RHOF, RETREG2, NEDD9, KIAA1217, IGFBPL1, FOXN3, VDR, LPIN2, TRIM3, MARCHF8, GBA1, CABP1, DGKD, SH3KBP1, TTBK1, TMEM209, INF2, GAREM2, SERINC2, ZFYVE28, RNF144A, ZSWIM3, ATG4D, ATP12A, CRACR2B, SESN2, TNK1, EFR3B

Column: 41590_2024_1814_MOESM9_ESM.xlsx-blue_ImmuneEffector-Gene
Genes (1774): GHRL, GLCCI1, PAPLN, LRRC18, SLC7A9, DOCK10, ARID5A, SERPINB9, TSPAN33, PCDH8, KYAT1, HOXC8, SLC7A7, TNN, GSAP, FAM181A, TAS2R31, TNFAIP3, TP53INP1, POMC, CLEC4M, TMEM169, NLRP4, CXorf58, CPNE7, RASGRP2, CTSH, SOWAHD, CYBB, USP6, LAX1, MCF2L2, PRSS1, ZNF85, FADS2, EPHB6, TKTL1, NPFFR1, SACS, HLA-DRA, DNASE1, AP1S2, IL7R, IFNG, APBA2, IGFLR1, AK5, CLIP4, NUGGC, WSCD2, NOG, PIK3R5, NTNG2, FUT7, KLRK1, HLA-DRB5, CLEC10A, FZD2, CIMIP5, PIM2, ITIH2, NPTX1, RGCC, GADD45B, DOK3, BRCA2, CD37, CHRNB4, NLRP3, CARD11, ARL10, SH2B2, PTH2R, LCK, RSPH10B, PREX1, ALPK2, TMEM131L, GPR132, MAF, CFAP58, XCL1, GNG7, TOGARAM2, MANEA, PPP4R4, GPNMB, CD19, BCAS4, HSH2D, CXorf65, TVP23A, INKA1, RNASE6, AFF2, CILP2, IGSF10, SERPINF1, KLHL14, PLD5, SLC5A5, CIMAP1B, APOBEC2, CLIC6, B3GALT2, CD83, IKZF1, ART4, PHF19, TXLNB, SNX22, ARL4C, HOPX, BST2, IRF5, ZNF257, RASA3, FAM184A, PVALB, TTC9, DEFA6, PBX4, CDK14, IL21R, DGKG, ZNF354C, FCRLA, PABIR3, FMNL1, LAIR1, SLC15A2, ARHGAP24, BTN1A1, PHF1, LRRK2, MBOAT4, RUNX3, NFATC2, RASGRP1, CPA5, CHL1, HORMAD1, OTOF, FREM1, P2RX2, ANKRD33B, SEC22C, CX3CR1, C1orf146, TBX21, C1QB, S1PR2, SH2D2A, OTOA, NCF1, OXT, CYP7B1, TMEM95, TBL1Y, CLCN4, CDC7, ARGFX, APLF, HOXC4, PTPN22, TMEM86A, ATP1A4, SAMSN1, ATM, LYL1, PHOSPHO1, GPRASP1, GRIA4, CLEC12B, MARCHF1, MMP9, PTPN6, BIRC7, PLD6, LKAAEAR1, NHLRC4, BTN3A2, CHIT1, KLHL6, COQ10A, PDE6B, RAB37, IPCEF1, IMPG2, C3orf18, GPRIN3, LINGO3, COL6A5, SNX29, TRAF1, CMA1, LSAMP, CD1A, TRAPPC3L, CYRIA, NR3C1, HEATR4, MDP1, TNNI2, JAML, LCP2, ANKRD31, CLEC2B, LCNL1, TFEC, EFCAB13, SLC6A16, PRRX1, SIGLEC10, P2RY13, CD8B2, LAMP3, TAS2R46, IL2RA, GIMAP7, CACNA1E, MYH8, GSDME, EPHA7, SP140, LRRC63, CCL25, NCR1, MAG, IL10RA, DAB1, SIRPA, ANKRD44, KRT2, SRGN, DERL3, ITK, SLAMF1, LHX2, CARD9, LEF1, RAB29, PLA2G2C, RLN2, PLA2G1B, TRAT1, BATF3, CD70, FLT3, PLXNC1, CD209, TASL, JAK3, WDR17, MNDA, CHRNA6, TENM4, JAKMIP2, ZNF154, CLU, NPIPB11, PKIA, ROPN1B, PPT1, IGLL1, ELOVL5, CNGB3, CUX2, APOA1, CD79A, WNT10A, GIMAP4, CNTRL, APBB1, TMEM244, BARX1, LTB, TNFRSF18, IL26, FBXO44, CNGA4, CLEC2D, HCLS1, CEP170, SLC4A1, FASLG, HLA-DQB1, COL4A3, ITGB2, PNMA3, RILPL2, ANKRD7, HCK, PATL2, CXCR4, CETP, SAMD3, CYTH4, COL4A4, PDCD1LG2, ITGAX, CCDC154, ADGRG2, SLC24A5, SLC5A10, KIAA0408, DNAI3, ZEB2, ZIK1, ICAM3, OPRL1, CYSLTR1, MYO1F, ADAM29, RNFT2, NEFH, FTL, NLRP7, KCNH4, P2RY12, RASSF4, PLD4, SYTL3, ITPRIP, TREML1, PARP8, ZNF831, NAPSA, CSTA, KBTBD8, RFXAP, GRK6, SELL, WDR87, AIM2, ZNF157, XAF1, TTC16, SLAMF8, GZMA, CD38, RGS1, CACNA2D3, SLC38A11, RUFY4, ENAM, ZNF385A, IFIT1, BATF, ADRB2, TNFRSF13C, FNDC9, KRT72, ELMO1, RBMS1, MOXD1, CYP17A1, CEP19, MTTP, PLA2G7, MPEG1, C16orf54, PCDH11Y, PHACTR1, GPR65, NLRP1, SUMO4, LIPI, TRPV2, CMTM3, LRRC39, LILRA4, GPR18, SH2D3C, NLRP6, ZMAT1, IGSF6, PLGLB1, EGR3, ST8SIA4, MALRD1, HLA-DOA, WDFY4, KPNA5, POU3F1, PDCD1, SNAI3, TIFA, PPP2R2B, TNF, IL12A, RFTN1, AFF3, MAL, STAC, LHFPL1, ICAM1, ZNF804A, CD5, SEPTIN6, LSP1, ERICH4, TUBA4B, CLDN16, GPM6A, KEL, KCNN3, SMTNL1, CST6, CNTN2, CSF1R, LRRC9, CCDC69, BMAL1, HLA-DMA, ALOX5, RGSL1, SLFN12, CCDC88A, PIK3CG, ATP10D, VASH2, PSTPIP2, STAG3, SNAP91, TGFB1, SLC13A5, HSD17B14, AICDA, DPPA4, LTF, TNFSF11, TLR9, CD3D, FXYD7, TDRD12, GPR152, PCDHAC2, CALCR, RNF222, TXK, PYHIN1, ZC3H12D, ICOS, OR52P1, LPAR6, SASH3, ENOX1, CD300LF, NKX3-1, DCT, NPL, TCL1A, SNX20, FXYD5, BEND5, PCBP3, CHST2, JADE1, LRRC55, ASTL, CLEC4F, CHST11, GAPT, PHEX, CCNA1, PLCH2, GFRA1, SPOCK2, HNRNPA1L2, PATE4, GLRA3, DAPK1, ENTPD1, PCDHAC1, ARHGAP9, MEI1, RRAGD, PRDM8, SIRPG, ANGPT4, CCR5, CYP3A7, TSPAN10, HK3, FGL2, SLAMF6, SGTB, TRIM34, PCOLCE2, CD8A, RCSD1, HPCAL4, SMAP2, MIXL1, CCL19, RTP5, ZC2HC1B, RASAL3, TMSB15B, APOBEC3F, PPM1J, GRAMD1B, ZNF300, SOAT2, KIR3DL2, USP17L7, HAGHL, ADGRG5, HELB, BTN3A3, TCF4, CEP85L, RHOH, HSF5, KCNK13, THEM5, ZFP92, BEND4, ZDBF2, IL27RA, LPXN, ICAM2, KISS1R, FCHSD2, SIGLEC8, PGF, SIRPD, GCM1, PLEKHG7, MDFIC, OLIG2, MRAS, CRYBB1, RELT, IL40, HLA-DQA2, DNAJB13, C12orf60, CAMP, BTK, ADPRH, ZNF267, KMO, KRT36, RGS13, ARID3A, CRTAM, LOC102723407, CMTM7, TIPE2, KCNAB2, WDFY2, TMEM163, ARHGAP4, CSF2RA, CRLF2, CA6, TTN, FGR, DENND5B, CD40, ENTHD1, NFKBIE, EPHA6, TEX53, FLI1, PRB4, FAM181B, CCR1, BANK1, HLA-DQA1, CD52, RESF1, CD226, CR1, SPATA31F3, APOBEC3G, EFCAB8, FAM78A, ZFY, CCKBR, TNFAIP8, DUSP26, ENPP7, CD244, WBP2NL, LRRC25, ASB2, SUSD3, CTSO, PCDH15, CPQ, PRDM15, MCF2, UBE2E2, DDHD1, CD180, PRF1, GBP6, HERC5, MYBPC2, TP63, TCP11, CACNA1I, CASQ1, ARHGAP22, SKAP1, MS4A2, ARL5C, VCAM1, ABTB3, CEACAM21, ASCL5, CDC42EP3, KCTD16, LRFN1, IL12RB1, ACTL7A, GYPE, PALS2, SLC15A3, CHRNA3, PGR, TNFRSF17, TMPRSS11D, TMEM170B, PIK3CD, RPS4Y1, IRF8, TLR10, HLA-DQB2, PRICKLE1, CXCL13, IL36G, GABARAPL1, SIT1, NAIP, CFAP54, KRT1, HCAR1, KIF6, MYOZ2, HOMER2, P2RX7, CD1E, PLCG2, LILRB4, THSD7B, F5, OR2B11, SIGLEC14, RGS19, SRGAP2C, ESR1, BCL2A1, RELL2, LY96, MX2, BLNK, SLC2A2, TGIF2, ZNF540, IL17REL, CD200R1, DUSP2, RASGRP3, TRPS1, ZNF80, DAPP1, AKR1B1, MS4A1, MAS1L, CALHM1, BASP1, KRT73, CAPN14, CFHR1, LIPA, BEX4, DLL3, LIPE, QKI, ZNF546, CEP15, C11orf65, ZNF683, ABCB4, SMLR1, EMB, IL22RA2, MYH1, CCDC88B, CBLN3, PTPRC, KIAA1586, SELPLG, UTY, CCL2, POPDC3, RFX4, GPR52, ALOX5AP, TTC24, ROBO1, FBXW7, STX11, TLR5, HTR3A, ANK2, MYH4, RAB42, SYT11, TLR2, OR10AD1, F13A1, IRF4, DENND5A, GRPR, FYB1, CD69, STEAP1B, NKAPL, ZNF626, BFSP2, UBD, DNAI7, ZNF880, TNFRSF9, RAB8B, ZNF107, RASGEF1A, SLC2A6, OR5K2, PZP, FYN, ORAI2, PCNX2, RHEBL1, RNF144B, XCR1, SERPINA9, NIPSNAP3B, NOS1, DSC1, ZNF418, NUP210, BACH2, PDE1B, RASSF2, CCR4, FCRL6, CD3E, ADAM28, GLIPR1L2, SLFN5, HRH2, PTPRT, GPR174, DAZL, GIMAP1, IL2, GBP5, APH1B, PKIG, AMPD3, LYSMD2, RNF122, FCER2, ST3GAL1, S100Z, ADAM8, SCG3, RAB33A, LYZ, SH3BP5, VPREB3, SFMBT2, REC8, SLC30A8, WNT8B, CD22, MR1, SV2B, SLC43A3, CHI3L2, ITIH3, APOC1, CEP128, IL12RB2, CDYL2, CEND1, PIK3AP1, GPR34, SWAP70, GPR55, SIRPB1, PLCL1, TYROBP, CUZD1, HAO2, NLRC5, SLCO5A1, PRR29, TUT4, SIGLEC7, NLRC4, ZNF569, PCED1B, KLRD1, PTCRA, C9orf153, ADA, FLT3LG, EID2B, TIMD4, SPIC, SIRPB2, ZNF718, PDE4B, CCL21, GNB4, MEF2C, ARG1, TAS2R19, ZNF365, GPC5, SCGB3A1, SCPEP1, HHEX, TREML2, TRAF3IP3, TNFRSF13B, CD84, MS4A4A, PPP1R16B, PHF24, ARRDC5, ENO2, SIGLEC16, SPACDR, CYFIP2, NLRP11, CDKL4, SUCNR1, CEBPE, RFX5, GYS2, SH2D1A, CD40LG, ARMH1, NLRP14, CTSL, SIGLEC9, SLC1A3, MLC1, CST7, ZNF568, REG3G, MYH3, FBXO15, SDS, GNG2, TMEM140, ATP6V1G2, ARMC12, TMIGD2, ABI3, ARL11, SLC1A2, C12orf42, BICD1, EBI3, UBASH3B, USP44, CCR10, WAS, ITGAM, FMNL3, ARHGEF3, OSCAR, GNGT2, CPA3, FCRL1, EMILIN2, KIAA0040, IFI44, SNX18, ACBD7, CXCL14, NKG7, PPM1K, ST3GAL5, LTA, PKD2L1, WNT16, RGS10, JADE2, GNAT3, HLA-DRB1, TAS2R20, PPM1N, HACD4, LMO1, H3-5, AMZ1, ALOX15B, RGL4, GNRHR, SYNGR3, SBK1, TAS2R30, BTN3A1, CMKLR1, HTRA4, GMFG, MORN3, TNFSF14, MYLK3, TESPA1, ADCY7, CD14, FCRL5, ITGAD, ENPP6, PARP10, ANXA6, GAMT, SLC47A1, OGFRL1, EML6, TBC1D9, HYCC1, COL19A1, RAB39B, TAS2R60, C5orf58, CD101, CD72, TMEM255A, AMDHD1, VAMP1, TDRD15, EID3, JAKMIP1, MS4A4E, CLMB, P2RY8, CD163, ZNF772, ODAPH, WDR49, ITPR1, FCRL2, TSPYL5, ITGAL, PNOC, KIT, FBXO43, PRKCH, TAF4B, SLC16A7, KLHL5, CTSC, DLGAP3, TSKS, NFKB2, MZB1, COCH, DLGAP2, RGPD8, CXCR5, CSGALNACT2, CCR9, GPR85, TUBA3E, NAP1L1, NCCRP1, PHC1, PTGDS, GPR183, NPHS1, PTPN7, APOL3, HLA-DPA1, SEMA4A, GBP7, APBB1IP, PSMA8, RIGI, NCF4, TCERG1L, GGTA1, DEXI, HMSD, CYLD, TMEM108, PLEKHO1, FDCSP, SLC9B1, DDN, CCL17, DPEP2, HIVEP2, C3AR1, GM2A, EIF1AY, CXCR6, APOL4, DSE, N4BP2L1, TRIM63, PTPRCAP, SHOC1, C19orf38, FCGR2B, CASS4, CERS3, MAP1LC3C, MYCBP2, SP110, GPLD1, IL18R1, HAVCR2, RBM11, KCNQ5, CD28, CLSTN3, FAM50B, P2RY6, MSC, TLR8, CPVL, CD300A, FOXP3, STAT5A, DNAJC5B, RASGRF1, KCNJ13, SLC8A1, DNAH8, SEMA7A, LAG3, SLC12A1, FCRL3, EMP3, ZFP57, CCL8, C3, FBXO2, TAS2R41, ZCCHC18, ADAM19, CYTIP, INPP5D, CCR2, TPTE2, SLC35F3, S1PR4, TRPM2, ADAM20, AMPD1, UPB1, SPI1, CTSG, SEC14L6, TAS2R43, NXPE3, PCDH11X, SLX1A, FPR3, ARNT2, CARNS1, RLN1, CCL13, CBX7, GZMK, LILRB1, PGK2, CD96, OLFM2, DTX1, TLR1, RSPO1, AGRP, TIGIT, BCL11B, FRMPD1, C11orf21, CD4, RHBDF2, CALY, ACSM4, TRIM61, SYCP2, DOCK8, KCNN1, CD300C, ANKRD30B, NPPC, CRHBP, ATP10A, NLRC3, TENM1, RPGRIP1, FCHO1, IL23A, CD48, GJA3, SERPING1, DBH, CCR3, DPP7, RGS16, SPAG8, CSF2RB, BLK, PTAFR, ITGA4, AGAP2, TMEM52B, SLC22A7, FOXI1, ACAP1, WEE2, OSBPL8, SLAIN1, PPP3CC, TNFRSF1B, SLC12A3, PLEK, C1orf162, ANKRD6, GIMAP8, DCDC1, COL26A1, ACSL6, HOXC9, VSIG4, CARD8, ZNF483, RIC3, PPP1R18, BTBD18, RAB39A, MSR1, ATP1A3, ADORA2A, DOK6, CLNK, UCP2, NIPAL4, FGA, FOLR2, TMEM156, ADCYAP1R1, ITPKB, UCN, SUSD4, SYNDIG1, ZCWPW1, ZNF559, GIMAP2, NCKAP1L, FAM120C, MICB, SARDH, TF, LGI2, GLIPR1, NABP1, SIGLEC12, TIAM1, GATA1, ABCD2, PRKCQ, KLRG1, EAF2, COL24A1, APOF, HLA-DMB, NT5DC4, CD80, FAM153A, PGLYRP4, VWC2L, IDO2, ESPNL, ARHGAP30, STAP1, PROX2, AIRE, ACAD11, TSPAN32, DISC1, GRK3, TNFRSF8, ZNF671, GNLY, CORO1A, GLYATL1B, C4B, AANAT, SLC28A1, LTBP2, MAP7D3, ANKLE1, IL2RG, THEMIS2, MAP4K1, TRPC5, LCP1, CD33, TMEM178B, KLF12, ITGB7, GBGT1, EVI2B, TMEM132E, SPART, TXNDC5, CD6, ANK1, PARP15, C1QC, APOBEC3H, UBASH3A, MYO16, RAC2, FGD3, SMCO3, ZNF100, WDR64, FCMR, LIMD2, CHRND, HLA-DOB, RGPD4, HS3ST3A1, STK10, ERMN, NFE2L3, ENPP2, CD8B, TCF7, APOE, GPX7, GSPT2, GRAMD1A, KCNJ10, SYCE3, CTRC, ASB14, GRAP, LIX1, TNFSF8, RGL1, MYBL1, GP5, PRAME, IZUMO4, KLRB1, JHY, ACER1, CLEC9A, LRRN3, PCP2, CLEC1B, REM2, GZMH, EHD3, ZNF382, OR10AC1, FGD2, FSD1, SIGLEC6, PNRC1, TNFAIP2, CFP, ADAMDEC1, LAMP5, KIRREL2, RUMY2, XCL2, GRM1, NFKBID, KLRC4, ADA2, ZNF528, KLRC4-KLRK1, MLLT11, DHX58, SEMA4D, GPR82, TBC1D10C, STK17B, FAM216B, RAB38, EGR2, TNNT3, SCIMP, IL4I1, C1QA, PLA2G4C, AQP4, IL18RAP, IL24, PJA1, LILRA1, CD5L, LMTK3, KCNA3, TNFSF4, ADAP2, CXCL9, ITPRIPL1, VN1R1, FBLN7, CR2, GPR137B, IL16, LAT2, IKZF3, C16orf89, TPSD1, INPP4A, EOMES, RDH16, DPYD, ITPR2, LMO2, DNMT3L, CKLF, CCDC179, PLEKHF1, PEBP4, C1orf167, FAM24B, SESN3, SYT9, L3MBTL4, ARHGEF6, AKAP14, CELF2, GIMAP6, C4A, KLRF1, SPNS3, MAN1C1, CGAS, HDAC9, LRCOL1, SLC4A8, ST8SIA1, NLGN4Y, ZAP70, CR1L, CTLA4, RIPOR2, GZMM, GATA3, GLDC, HLA-DPB1, KLHDC7B, HOXC6, ATP4A, PLEKHA2, FES, CP, CRIP3, WNT7A, GAB3, ANGPTL6, ORM2, DTHD1, CNMD, LYPD3, DOK2, HS3ST3B1, DNASE1L3, ABI3BP, SCRN1, SH2D1B, SLC31A2, PBXIP1, PIK3IP1, CHRNA2, RUNX2, IL12B, ARHGAP15, PARVG, PXT1, GNB5, DOCK11, ACSM5, SLC6A6, PCYOX1L, MATK, ERO1B, IFI44L, OR52N4, UNC45B, AK8, GIMAP5, PLAG1, NFATC1, MPP1, SLFN12L, COLQ, TNFRSF4, SAMHD1, MAP10, SIAH3, TRPV6, HAPLN2, ZNF366, CARMIL2, FAM209A, PLEKHO2, CD163L1, NTNG1, CCR7, BTN2A2, ZNF860, DPEP1, TNFSF13B, WDR19, FGF1, ZNF404, ASGR2, ERP27, PRPS1, NUTM2F, ABCC2, GJB6, CTCFL, ARRB2, OSTN, IRGM, P2RX5, FERMT3, AKR1D1, CD3G, SLC9A7, SLC16A6, HCST, BCL2, MFNG, GCGR, SHISA3, ANKRD55, FBXO40, GPR15, SLFN11, SEPTIN1, COL22A1, MS4A7, KCNJ5, FAM240C, RNF166, CYP26A1, OLFML1, PCNX1, GPSM3, RTN1, VAMP5, ACSBG2, TMEM200C, CELA2B, MAJIN, JAZF1, HSPA13, NFAM1, GPR176, GPR25, IRAG2, NETO1, P2RY10, SNN, SPN, POU2F2, KIF21B, RAB30, CD247, GPR155, ZHX1-C8orf76, KCNH3, CERKL, SCML4, APOC3, SH2D4B, LIN7A, GOLGA8B, CTSW, ANKRD29, MED12L, C21orf91, EPCIP, MYH7, LST1, CERS4, LAIR2, POU2AF1, MYH2, USP9Y, THEMIS, INSYN2B, GDF7, LRRN1, MCHR1, JCHAIN, SOX8, PACC1, ZNF331, CALHM6, PACS1, SHISAL2A, GP1BA, NOD2, VRTN, GAS2, GTSF1, ZFP82, LCT, AIF1, TMPRSS15, AOAH, CD79B, ART5, PLCB2, MCUB, CCDC194, DEFA5, NELL2, LRRC8C, PSTPIP1, ZBTB32, TENM2, FNBP1, DOCK2, OR5B21, ALDH1L2, DPYS, PDE6G, SNX10, IFI16, UBA7, TTC34, NKX6-3, SLC24A4, IRF9, SLC9A9, LY6E, IL2RB, SLC22A11, MPO, ARHGDIB, TMC8, TAFA2, NCR3, ADHFE1, GPR31, KCNS1, ATF7IP2, ETS1, CUBN, DEF6, TTYH2, SLITRK4, ADD2, ARHGAP45, ZNF519, CLC, WIPF1, TSBP1, CD160, KDM5D, ADGRE3, CYSLTR2, APOBEC3D, IGLL5, CLEC12A, PLA2G2D, TPST2, MAP9, SNRPN, GYPC, SLA, BTNL2, MKRN3, KCNJ1, MYO5A, CLEC17A, SMKR1, PMAIP1, FSCN1, ITIH1, TIFAB, CD2, ZBED2, GLB1L3, HTR7, CNKSR2, PXK, CNR1, BLVRA, LAPTM5, ADGRE1, CLEC6A, TMEM154, CCDC141, TAL2, EVL, IFNAR2, TAGAP, GPR171, TMEM26, CCR6, TMEM273, PIP4K2A, TUBB4A, ATP8B4, GRAP2, FRMD5, KLF1, FAM117A, HEMGN, ERICH3, RHOBTB2, SIPA1, ZCCHC12, DTNB, LBH, GPR19, CCDC73, FCRL4, RUMY4, GPR141, FCRLB, C16orf86, CPA4, PKD2L2, SLC2A3, TMEM25, RENBP, UTS2B, KCNA2, CHST15, NRROS, DDX3Y, TRIB2, TPP1, MAFB, ATP8B2, TDO2, CCL22, SCN3A, CPO, MYO1G, FGL1, C20orf203, ESR2, RBP5, LY9, ICAM5, ANOS1, TLR7, SLAMF7, OR2I1, CNTNAP4, ZNG1C, OR13A1, MGAM, ANKK1, PDE7A, WDR54, SLA2, ZNF486, C1R, TDRD6, CALB1, CAMK4, VNN2, ARHGAP25, CDKN2D, CD27, ACP5, PPM1M, TMSB4Y, STAT4, CD1B, UGT3A1, MUC16, ABCA1, TMEM71, STRADA, CYP4F22, TAC3, NIBAN3, CD53, SHFL, SLITRK1, CDH26, APOA4, BIN2, SERPINI2, GATM, CCR8, PAX5, CD1D, FCER1G, CLEC4A, RINL, CACNB4, RGS14, SLFN14, CD7, VAV1, RADX, ZHX2, PRKCB, CXCL10, MUSK, CD86, CD1C, ASAP1, ZFR2, LY86, SIGLEC1, RHD, RNF175, ANXA2R, UGT3A2, LRRIQ3, LIPJ, CDK5R1, TRIM22, IL10, SP7, RORA, CNR2, TNR, SLC34A2, CLEC4C, RGS18, PDK1, SLCO1A2, DRAXIN, TLR6, CD200, SLC2A5, EVI2A, HRH4, IFI30, CIITA, TCAF2, ACOT12, OCA2, C1orf54, CENPS-CORT, BTLA, EDARADD, UNC5A, CD74, GALNT14, CLEC7A, SPAG4, VSTM1, PGLYRP2, C1S, IL21, HVCN1, TUBB2B, MS4A6A

Column: 41590_2024_1814_MOESM9_ESM.xlsx-blue_ImmuneEffector-Ensembl_ID
Genes (1771): NPFFR1, LCNL1, SLC5A10, PBXIP1, NKX3-1, ARHGAP15, HIVEP2, C1orf167, CCR1, MAP9, ARHGAP24, EIF1AY, CTSW, ART5, MS4A4E, CXorf65, RSPH10B, AK8, COQ10A, STEAP1B, SIRPG, NEFH, ST3GAL5, AIRE, TNFAIP2, BASP1, C1orf162, NT5DC4, ZNF85, TNFRSF13B, ROPN1B, THEMIS2, QKI, KRT72, PDCD1LG2, C1QA, KLHL14, COL26A1, UBASH3A, LRRC18, XCL1, REG3G, SLFN11, SWAP70, KIF6, NXPE3, ZNF331, AP1S2, TIAM1, PPP3CC, NLRP7, TAS2R19, RIC3, PPM1K, FGD2, APOC1, DLGAP2, LST1, IFI44L, SESN3, ARHGAP45, EFCAB8, SYT9, LIPA, NLRP3, RNF175, SAMSN1, HLA-DPB1, CD244, SLA2, TNFRSF8, RGSL1, TMEM163, TRPV6, SLC4A8, LPAR6, RASSF4, TRPS1, PLGLB1, NFAM1, IL18RAP, KISS1R, KBTBD8, ABCD2, TIMD4, LBH, CLEC6A, DNASE1, LGI2, IL27RA, IL24, IGSF10, PLA2G7, CDC42EP3, PAX5, TRAF3IP3, KCNN1, CD5, RGCC, DNASE1L3, EAF2, IL2RG, LRRC9, TIPE2, PCYOX1L, CLEC9A, PRAME, UTS2B, GPR18, TMEM273, CLEC4M, WDR64, HOPX, EVI2B, TNFAIP3, MCF2L2, LAG3, NUGGC, TRIM63, NKX6-3, EPCIP, STK17B, SUMO4, IL4I1, SLAMF1, KMO, ADAM28, LRFN1, KCNN3, MYO16, GAMT, ITIH2, SPAG4, ARID3A, CD48, CCR10, TMEM95, TAS2R31, LKAAEAR1, GP1BA, CP, JADE1, XAF1, MDFIC, CPVL, CXCL9, ASGR2, ARRDC5, CD72, CHRNA6, GNGT2, TNFRSF9, SCRN1, LILRB1, LRCOL1, SLC16A7, CTLA4, OTOF, PCDH11X, APBB1IP, UBASH3B, ZNF300, OSCAR, WEE2, HAVCR2, HHEX, RPGRIP1, KEL, CDC7, MPP1, TEX53, SIGLEC6, RASGRP2, TMEM52B, ZHX1-C8orf76, APOC3, IL10RA, CLU, TPP1, PNMA3, PLD4, TMEM178B, COCH, APOF, PCP2, IDO2, FREM1, TTC9, ZNF540, BIRC7, PLCB2, TAF4B, HEATR4, FBXO44, COL4A4, THEM5, TESPA1, XCR1, TMEM156, NCF1, DNAJB13, CENPS-CORT, ADAM29, WDR17, IGLL5, CYFIP2, CLEC1B, FADS2, CSF1R, RASGRF1, ZNF671, ANKK1, KRT2, SLC2A2, LIPE, KLRB1, FAM181A, SKAP1, KYAT1, PLXNC1, SH2D1A, CD3E, LHX2, PPP4R4, SIPA1, GPR19, ANGPT4, ENO2, IL21R, GZMM, DOK3, CLEC7A, DPEP2, UNC45B, VNN2, TLR9, FCRLA, ZEB2, FAM240C, GATA3, CELA2B, CCDC88A, RAB42, LILRA4, NHLRC4, IFNAR2, CEP15, PLA2G4C, ZNF100, SFMBT2, SUCNR1, AKAP14, EFCAB13, SDS, SELL, DNAI7, HS3ST3A1, NCCRP1, EMILIN2, TNFRSF17, SH2B2, CLIP4, CD1B, GAS2, MATK, ARHGAP4, CR1L, PCOLCE2, ZNF354C, IL10, SH2D3C, GIMAP4, ZFP92, FGR, TKTL1, CPA4, OLFM2, RIGI, APH1B, CFP, NLRP1, IFIT1, IL7R, DCT, COL22A1, RPS4Y1, RFTN1, MANEA, SIGLEC12, EVL, FRMPD1, BIN2, BTN1A1, NETO1, SCML4, L3MBTL4, RCSD1, GRIA4, CACNA1I, CERKL, CD300LF, TNN, LILRA1, KIAA0408, CD4, HRH4, C9orf153, PDE1B, RUFY4, TSPAN10, NTNG1, HLA-DMA, CD300C, NTNG2, ATP6V1G2, KRT1, CD96, ASB14, AMPD1, GABARAPL1, RFXAP, CD84, KIAA0040, FNDC9, MS4A7, LY86, CYP3A7, PIP4K2A, TNFRSF13C, GRAMD1B, COL6A5, SIRPB2, TRPC5, NUTM2F, ZC3H12D, PGF, ADCY7, ZNF569, TXLNB, HLA-DOA, JHY, EGR3, AICDA, OR5B21, CCR9, CCR5, CYLD, SPN, GIMAP1, SLC6A16, TLR5, SIGLEC10, CR2, CD3G, ARHGEF6, CD209, LSP1, RLN1, RAC2, AGRP, SLC43A3, TAS2R43, LTA, GDF7, IL18R1, HTR7, ACSM4, PDCD1, BLVRA, TAS2R20, DAZL, PPP1R16B, SH2D2A, KDM5D, UNC5A, LRRC25, FNBP1, ITPR2, PRB4, TFEC, ALPK2, RGS10, ERP27, HAGHL, TSPYL5, PCDH15, TLR8, PARP8, HNRNPA1L2, LSAMP, ESPNL, FASLG, ST8SIA4, FDCSP, GYPC, PIK3CD, CD101, WDFY4, ADCYAP1R1, DOCK8, OR52P1, SYCE3, IL22RA2, EPHA6, MZB1, MARCHF1, ALDH1L2, BTLA, NCKAP1L, CRHBP, SH2D1B, CD69, RGS18, PARP10, RAB39A, TBC1D9, SLC24A5, FSCN1, REM2, CNR1, SLC7A7, SNRPN, CCDC73, CHST15, SLC35F3, PGLYRP4, OLIG2, RAB29, GPR183, PHOSPHO1, DEF6, ENOX1, HLA-DPA1, SRGN, RUMY4, TNFSF14, GYS2, DNAH8, ZAP70, RTN1, HTRA4, NFATC2, TCP11, H3-5, BCL2A1, CUBN, CLEC2D, CD1D, AFF3, HERC5, MNDA, HOXC6, SOWAHD, SLFN5, C12orf60, SYNGR3, CALCR, ERMN, SYCP2, CD19, SNX18, RASA3, CEP19, CEP170, SYTL3, JCHAIN, TDO2, LRRK2, ZNF80, CPNE7, CD163L1, HLA-DRA, ITGB2, PLA2G2C, APOE, SLC9A9, LTF, OR2B11, ZNF528, CLEC4F, DAPP1, FAM117A, CNTNAP4, CELF2, PNRC1, UGT3A1, IRF4, ITPR1, AK5, GPR31, TAC3, PCDH8, PEBP4, EML6, C1orf146, ARHGDIB, ZNF860, CD247, PACS1, DERL3, NFKBID, GPNMB, BANK1, PLEKHO1, MAS1L, STAT4, FES, TMEM244, SLAMF6, FCER1G, CPA5, PTAFR, CMTM7, TIFA, ACTL7A, GPR15, CX3CR1, GNLY, FLT3, JAZF1, RHEBL1, SMLR1, PTCRA, PLD5, ASCL5, CD86, LHFPL1, RNF222, IL26, EMB, SLC38A11, HK3, BMAL1, RELL2, PRF1, VWC2L, RILPL2, PRPS1, SAMD3, FOXP3, CERS4, SH3BP5, FGL1, NCR1, BFSP2, SLC22A11, ZFY, GALNT14, ACSBG2, MED12L, ARG1, FAM181B, FCRLB, TRIB2, GPLD1, CRTAM, LY6E, SYNDIG1, TDRD12, ZNF486, OSTN, CCDC141, FAM120C, CXCR6, PLEKHA2, CD163, KIRREL2, AGAP2, APOBEC3G, F5, FRMD5, ZNF385A, SHISA3, RGL1, ACBD7, CCL22, DDX3Y, CD2, HAPLN2, RNASE6, TUT4, CCR8, PDK1, VSIG4, APOBEC2, TNNT3, TSBP1, TNFRSF4, TTC16, FGF1, NRROS, PLCL1, SEMA4D, CBX7, FAM153A, APOBEC3D, KPNA5, PYHIN1, RELT, NR3C1, C11orf21, ASAP1, ITGA4, CLIC6, C16orf86, CCR7, DSE, KCNH4, LRRC63, DEFA6, GRPR, ARMC12, PRR29, LYL1, MEI1, OCA2, APBA2, ATP8B2, NPHS1, UGT3A2, WBP2NL, USP9Y, ABCC2, MALRD1, GPR141, CALHM1, TRIM22, HLA-DQB1, FCRL5, ARHGAP30, DSC1, CMTM3, CARD11, DAB1, OR5K2, LAPTM5, PLAG1, C16orf89, SLC30A8, CYTIP, OTOA, PGK2, LILRB4, TMIGD2, SGTB, ADAM19, SPNS3, CYP7B1, BCL11B, GMFG, SLC2A3, IL2, PNOC, CD79A, GPRASP1, CD300A, ERO1B, PTPN6, BTN3A3, ADA, HLA-DRB1, DISC1, CTRC, CCDC69, ZNF404, LAMP3, KCNA2, ITIH1, GIMAP7, GATM, CYBB, MGAM, CD3D, PDE7A, JAML, IL2RA, FYB1, CCL19, LMTK3, PRKCQ, TMC8, CD6, P2RX5, PSTPIP1, SHFL, GPR132, SLC16A6, SEPTIN6, ADGRE3, ACP5, COL24A1, TMEM170B, MEF2C, ZNF626, NIPSNAP3B, C3AR1, RLN2, RASGEF1A, LIN7A, PPM1N, MR1, AFF2, SLC15A3, CARD9, PRSS1, ADHFE1, FSD1, KIT, NOS1, AANAT, MAP10, STAG3, BACH2, PLA2G2D, HRH2, BTN2A2, SV2B, C1QC, ANK2, IFI16, UBD, GRK6, CCL2, CD38, GIMAP6, MYH7, BLK, FAM24B, CD70, SLC1A2, SLC12A1, SNN, IL12A, ZNF366, PRDM15, NUP210, IKZF1, GPR174, IL40, SNX29, MTTP, TNFSF13B, N4BP2L1, CIMAP1B, RGL4, MRAS, CD1A, ARL11, MBOAT4, ST3GAL1, EPHB6, SLFN12L, MORN3, THEMIS, ANGPTL6, DEFA5, CASS4, ABCA1, CXCR4, SIGLEC8, P2RX2, SPACDR, EVI2A, EOMES, TNF, UCN, OPRL1, UBE2E2, POU2AF1, IGSF6, TMEM132E, RFX4, PDE6G, P2RY12, ENPP7, SMAP2, NPIPB11, UPB1, C5orf58, TXNDC5, OR13A1, WNT16, UBA7, CSF2RA, TMSB4Y, SRGAP2C, C1orf54, TDRD15, BST2, SERPINF1, CLNK, LRRC55, HCAR1, FCMR, USP6, SLC22A7, KCTD16, RAB30, BATF3, NPTX1, CTSO, FOLR2, CCDC88B, SIAH3, SLC24A4, GPR82, MMP9, TLR1, ESR1, PJA1, ADPRH, TP63, MAN1C1, KCNH3, CD27, CHRND, COL4A3, PTPN7, SYT11, KCNJ5, FCRL6, RNFT2, P2RY6, APLF, BTN3A2, IL2RB, FCRL1, PSTPIP2, GATA1, GJB6, TTC34, RBM11, COLQ, ZCWPW1, PDE6B, CXorf58, RGPD8, LRRC39, GLB1L3, SCGB3A1, SLC6A6, HCST, TREML1, GPM6A, ENAM, MYH4, EID3, FAM209A, LMO1, RADX, LCP1, NOG, TMEM131L, STRADA, LINGO3, GPR171, SLITRK4, PDE4B, PALS2, FOXI1, CAPN14, DENND5A, SLCO5A1, TYROBP, EPHA7, ORM2, SNX10, NAP1L1, CD79B, DOCK2, IFNG, RAB37, PROX2, PLEKHF1, GPR176, RNF122, MYO1G, SH2D4B, ASB2, CXCL14, HOXC8, TNFSF8, FXYD7, FLI1, ITGAM, ODAPH, SLC9A7, MYO5A, TLR10, ZNF880, SPATA31F3, CSF2RB, PCDHAC2, ENTPD1, RNF144B, ATP8B4, ZNF365, RASGRP3, CDKL4, GSAP, CACNB4, ZFR2, SLX1A, INKA1, TCAF2, GPR65, PLEKHG7, TDRD6, IL12RB2, CEP85L, UCP2, RHOBTB2, SBK1, CYP17A1, ATF7IP2, NLRC3, TMEM26, PTPRC, CILP2, BTNL2, ATP10D, LYPD3, GNG2, LY9, GPR85, TCERG1L, CD8B, ANKLE1, CXCL10, CEP128, SLC28A1, C1S, CUX2, SLFN14, ALOX15B, FBXO15, AKR1D1, CD7, LYZ, ARL10, CTSL, MX2, MKRN3, ST8SIA1, C19orf38, APOA4, GHRL, GLCCI1, F13A1, VASH2, CLEC4A, PAPLN, CLEC12B, RASGRP1, HAO2, KCNQ5, FYN, ZNF157, TIFAB, PTPRT, CDH26, KLHDC7B, TENM2, CD53, MUSK, AKR1B1, DTHD1, BRCA2, CHL1, HLA-DQA1, TUBA3E, ANXA6, SACS, TREML2, TNFRSF18, TRAF1, RENBP, TNFAIP8, CEBPE, ACSL6, ATM, CA6, CPO, ADRB2, CLMB, CARMIL2, TMEM154, RNF166, ANKRD30B, ASTL, EID2B, CALHM6, CERS3, GCM1, RIPOR2, ZNF382, CCR2, FCRL2, KLHL5, TSPAN32, NIBAN3, SLAMF8, TUBB2B, CCKBR, TRPM2, SIGLEC14, FXYD5, ADGRE1, DPPA4, PLCG2, TMEM200C, GOLGA8B, GPR152, MCF2, TNR, LRRN1, SLC31A2, ICAM3, PIK3R5, PRKCH, SNAP91, PIM2, ZNF772, RGS14, C1QB, MCUB, PHF19, IGLL1, MS4A6A, CD14, CCR4, LPXN, BEND4, HOXC4, HSH2D, SAMHD1, GPR25, ZIK1, ELOVL5, BICD1, ZNF568, ANKRD31, POPDC3, TRAPPC3L, CDKN2D, MAP1LC3C, GAPT, ADA2, ZNF683, HCLS1, JAKMIP2, RGS16, SLC1A3, GRK3, CTSG, ARID5A, FMNL3, GRM1, ZNF718, SLC12A3, GZMA, NABP1, ICAM5, MYH2, MAL, GIMAP2, IL23A, ERICH4, PMAIP1, ART4, GZMH, STX11, SLAIN1, CD40LG, ENPP6, JADE2, GSPT2, ZNF519, HOMER2, ITPRIPL1, APOL3, KIAA1586, PZP, ADAM8, AIM2, CRYBB1, GBP5, SUSD3, TRIM34, SEMA7A, HMSD, CUZD1, MPO, IRAG2, TF, AQP4, B3GALT2, TBX21, PIK3IP1, GPR52, ITGB7, RHOH, TUBA4B, TTN, GRAP, DTX1, BTK, BTN3A1, VPREB3, WIPF1, C3, CCL21, CIMIP5, MAF, IFI30, CNTN2, NLRC5, TCF7, FPR3, KIR3DL2, SELPLG, CHRNB4, WDR19, ENTHD1, SEPTIN1, CNKSR2, SP140, MYCBP2, GSDME, HOXC9, GFRA1, CD1C, TAS2R41, KCNAB2, LYSMD2, INSYN2B, CLEC12A, CRIP3, SOX8, ANKRD7, SLC9B1, GIMAP8, CD200R1, KCNJ13, GGTA1, OSBPL8, SIGLEC1, PXK, RASAL3, NFKBIE, SLC5A5, HTR3A, CMA1, GPSM3, PKD2L1, XCL2, TGIF2, GBP6, S1PR4, CNGA4, PPT1, CNMD, PRICKLE1, MYLK3, CLEC10A, CYP4F22, DAPK1, VRTN, PKIG, TIGIT, PGR, CLCN4, GPC5, CNR2, CD8A, CTSH, VSTM1, CCNA1, DPEP1, EGR2, BEX4, CHRNA3, GPR34, HEMGN, FUT7, PRKCB, LAMP5, GAB3, HCK, SLITRK1, LRRIQ3, TTYH2, UTY, APBB1, PSMA8, LCK, TTC24, FBXW7, ENPP2, CYSLTR1, CCL8, PACC1, CFAP58, KLF1, DNMT3L, PCBP3, IRF9, SIT1, PARVG, DENND5B, IL12B, TMEM140, MIXL1, SPAG8, KLRD1, ZNF107, CALB1, ANKRD29, S100Z, SLA, NLRP4, PATE4, REC8, GNAT3, CHST11, OR10AD1, CXCR5, DOCK10, CPA3, CFAP54, ABTB3, FAM216B, NLRC4, VN1R1, CD28, LTB, SCPEP1, PPP2R2B, CGAS, RUMY2, PPP1R18, RAB39B, BTBD18, SCN3A, PPM1J, PBX4, C20orf203, MAJIN, MLLT11, C21orf91, TAFA2, RAB33A, CYTH4, ORAI2, MLC1, CD33, APOBEC3H, HVCN1, CRLF2, NAPSA, ANXA2R, STAT5A, ICAM1, GIMAP5, PPM1M, SERPING1, ARHGAP22, CEACAM21, ZC2HC1B, POMC, IFI44, ADGRG5, BLNK, FMNL1, ANK1, SEMA4A, GNRHR, ARL4C, CD160, CSGALNACT2, CCR3, SLC47A1, OGFRL1, CHST2, PTH2R, TAGAP, WDR54, ABI3, BCAS4, GCGR, PVALB, GTSF1, ADAMDEC1, CD22, RAB8B, SPI1, DUSP26, WDR49, SIRPB1, DLL3, TNFSF4, PCED1B, NFATC1, IRF8, APOBEC3F, CARD8, KLF12, ITGAD, HLA-DQA2, HPCAL4, SPIC, CETP, SHISAL2A, CD180, ICAM2, CACNA1E, ZBED2, CD74, FCRL3, ITGAX, VAV1, IRF5, HSD17B14, LEF1, RGS1, CYP26A1, LAX1, MYO1F, CSTA, SIGLEC7, HS3ST3B1, ADAP2, CCL13, GADD45B, NLRP6, PREX1, HORMAD1, CD8B2, ARGFX, MSR1, FBLN7, SIRPD, SERPINI2, SERPINB9, STK10, LRRC8C, CASQ1, SP7, CD200, CEND1, TNFRSF1B, WSCD2, ANKRD44, PRRX1, HDAC9, GNB5, ARMH1, GNB4, P2RY13, VAMP1, ZHX2, GP5, RUNX2, ADORA2A, RBP5, ANKRD6, NFKB2, SUSD4, GJA3, ARNT2, TP53INP1, ALOX5, NCF4, HLA-DRB5, KCNJ10, OR52N4, POU3F1, MYBL1, NIPAL4, ZNF546, FCHSD2, ITPKB, MYH8, RUNX3, KCNS1, C11orf65, ZFP57, FGL2, TMPRSS11D, CD80, TLR2, AMPD3, ITK, PHF24, APOA1, C4A, COL19A1, CD226, IKZF3, ABI3BP, CXCL13, TUBB4A, CLEC2B, SOAT2, RAB38, ARHGAP9, RRAGD, DHX58, RDH16, IL12RB1, MAP7D3, IRGM, SMCO3, CCL17, IL36G, FTL, SIGLEC16, NPPC, TAS2R30, HLA-DQB2, TENM4, ARL5C, ZNG1C, CCDC194, PCNX2, TNNI2, MS4A1, MUC16, ANOS1, DDHD1, TPTE2, LAT2, HELB, MYH1, FZD2, SCIMP, FCER2, SLC7A9, PCDHAC1, WNT10A, VCAM1, PHACTR1, SNAI3, SP110, RINL, MICB, BEND5, GPRIN3, WAS, EBI3, C1R, DOK2, PKIA, RGPD4, PGLYRP2, HYCC1, PIK3AP1, IMPG2, PLA2G1B, ADGRG2, ZNF154, DNAI3, CORO1A, SASH3, PTGDS, KLRG1, OXT, CTSC, FAM78A, ANKRD55, ZNF257, TMEM169, CLDN16, GLIPR1, PIK3CG, PRDM8, MS4A4A, CPQ, FCGR2B, RSPO1, TCF4, CLEC4C, WDFY2, RFX5, SMKR1, TBL1Y, TAS2R60, CACNA2D3, TSKS, ZCCHC12, IGFLR1, INPP5D, KLRK1, DPYS, SIRPA, CD37, OR2I1, ATP10A, MYH3, KIF21B, GZMK, TMEM71, KRT36, TXK, FAM184A, SCG3, DUSP2, PARP15, KRT73, SLAMF7, ZNF804A, RTP5, USP17L7, NKAPL, DCDC1, ACAP1, TRAT1, FCRL4, MDP1, CDK5R1, GRAP2, DTNB, PCDH11Y, STAP1, PABIR3, TOGARAM2, SMTNL1, TMEM86A, ALOX5AP, KCNA3, FLT3LG, CMKLR1, FBXO43, TLR7, MCHR1, TMPRSS15, NLGN4Y, C4B, IL21, PLCH2, C12orf42, RHBDF2, AMDHD1, ITGAL, SPART, TMEM255A, ZFP82, CNGB3, ITPRIP, SEC14L6, EHD3, CDYL2, FBXO2, CCL25, TASL, DBH, CCDC179, KLHL6, ZMAT1, OLFML1, CHI3L2, SLC34A2, JAK3, ATP1A4, TAL2, NKG7, ZNF831, ARHGEF3, PHF1, PLEK, ITIH3, GBP7, SIGLEC9, C3orf18, MSC, ZNF483, C16orf54, NPL, ATP4A, CD40, NAIP, CD5L, CNTRL, GM2A, APOL4, IPCEF1, SLC2A6, LMO2, AMZ1, ADAM20, PHEX, GLDC, LAIR2, FAM50B, HACD4, WNT7A, GLRA3, PHC1, DPP7, KLRF1, RGS13, RORA, DRAXIN, ARHGAP25, RESF1, ESR2, TSPAN33, LIPI, CAMK4, FBXO40, ZCCHC18, P2RY10, GBGT1, ZNF559, SLC15A2, MYOZ2, MS4A2, DOK6, BATF, GRAMD1A, KCNJ1, CBLN3, TRPV2, IZUMO4, FCHO1, DGKG, SLC4A1, ACAD11, HSF5, ERICH3, SEC22C, ACSM5, LIMD2, KLRC4, TVP23A, FGA, PATL2, DLGAP3, PTPRCAP, TRIM61, NOD2, P2RX7, VAMP5, CD83, SLCO1A2, NCR3, ARRB2, CFHR1, SLC2A5, SLC13A5, ANKRD33B, ZNF418, STAC, IL17REL, NLRP14, TLR6, CR1, S1PR2, TPST2, TMSB15B, MAG, ABCB4, LIPJ, SNX20, FERMT3, GPR137B, MAP4K1, KCNK13, ZNF267, CCDC154, CLC, SARDH, PXT1, RBMS1, CKLF, LCP2, GLIPR1L2, SERPINA9, TBC1D10C, BARX1, MAFB, TMEM25, ELMO1, CYSLTR2, NELL2, GLYATL1B, TGFB1, TMEM108, PKD2L2, PLD6, CLSTN3, GPX7, ZBTB32, ETS1, GPR55, CD1E, TAS2R46, NLRP11, SLC8A1, DPYD, TPSD1, ROBO1, AIF1, SLFN12, CTCFL, EMP3, DEXI, HLA-DOB, CHRNA2, TCL1A, FGD3, GPR155, TENM1, NFE2L3, CIITA, DDN, ATP1A3, P2RY8, LY96, CHIT1, CLEC17A, RHD, MOXD1, CST7, ADD2, PCNX1, HLA-DMB, TNFSF11, RASSF2, LIX1, CD52, HSPA13, WDR87, WNT8B, GYPE, CARNS1, ZDBF2, THSD7B, MPEG1, IL16, CDK14, PTPN22, BCL2, SHOC1, DOCK11, CST6, INPP4A, RGS19, LRRN3, AOAH, MFNG, USP44, CYRIA, SNX22, DNAJC5B, GNG7, PLEKHO2, LTBP2, ACOT12, CALY, CCR6, JAKMIP1, EDARADD, SPOCK2, CAMP, LAIR1, POU2F2, LCT, ACER1, MYBPC2, ICOS
